Paper: PMC5896136
Gene lists read by software from the paper's tables and supplementary files (Rummagene). Names were converted to human gene symbols, whatever the organism studied; row order is not kept.

Column: 13326_2018_181_MOESM1_ESM.xls-Sheet1-gene_rdfs_label; 13326_2018_181_MOESM4_ESM.xls-VS-Unnamed_4
Caption: analysed during this study are included in this published article and its Additional files **1**  TermsMapped.xls, this file contains the mapping performed for the 105 terms from 25 PubMed titles/abstracts to 79 UniProtKB identifiers (ACs and IDs) along with the CVDO gene and protein classes labels. (XLS 34 kb)
Genes (72): IL15RA, ESRRA, PGM5, COL1A1, ANXA4, APOA4, CHGB, CTSK, NFKB1, IL15, SOD3, IL18R1, HSPA1B, GHRL, VCL, PLA2G7, IL18RAP, CD14, MYL2, FTL, S100A8, SOD2, VASH1, LTA, HSPB1, GSN, ABCA1, APOA2, IL1B, ORM1, MMP9, KLF7, FXYD2, FJX1, SAA1, SERPINA1, ABCG1, LDB2, FLNA, IGFBP4, FGB, COL1A2, PROM1, CD4, C3, CRP, PPARG, IGFALS, C1QTNF1, UTS2, ADIPOQ, LMNA, ITGB3, ETV1, FGG, HP, ANK2, VIM, HSPA1A, FGA, OLR1, CBS, GSTT1, EGF, PPIA, EGR1, BPI, TBXA2R, ITGA2B, GP1BB, B2M, FAT4
